Paper: PMC5736603 (part 3 of 3)
Gene lists read by software from the paper's tables and supplementary files (Rummagene). Names were converted to human gene symbols, whatever the organism studied; row order is not kept.

Column: 41467_2017_2181_MOESM4_ESM.xlsx-normal_MoreSig_GF-LUAD
Caption: understand how coordinated gene expression is rewired from normal to tumor tissues. Supplementary Data **1**  Supplementary Data 1
Genes (447): A1BG, AADAT, ABCB7, ABHD17C, ABRACL, ACAT1, ACBD6, ACTL10, ACTL6A, ACYP2, ADAMTS8, ADI1, ADSL, AGBL2, AGTRAP, AK2, AK7, AKIP1, ALDH9A1, ALG8, ANKRD45, ANP32B, ANXA7, AP1S1, AP3M2, APOM, ARHGAP39, ASB7, ASS1, ATG4A, ATP23, ATP5MG, ATP5PO, AVPR2, AXIN2, BAMBI, BEX4, BMP4, BRD8, BTD, C10orf88, C14orf93, C1orf174, C20orf96, C21orf58, C2orf68, C6, CAMK1G, CASP2, CBR1, CCDC112, CCDC170, CCDC39, CCDC71L, CCNG1, CCT5, CCT8, CD34, CD63, CDC123, CDC42EP4, CDK4, CEP126, CEP128, CEP152, CFAP263, CFAP45, CHIC2, CHMP4A, CHST10, CKS2, CLEC4F, CLIC1, CLMN, CLTA, CLYBL, CMSS1, COL18A1, COMMD1, COMMD6, COMMD7, COPS4, COX15, COX7A2L, CPSF3, CRY1, CTU2, CXCL12, CYC1, DAP3, DCAF8, DCLRE1C, DDOST, DEPP1, DHFR2, DHRS7, DIS3L, DNAH10, DNAH11, DNAH5, DNAJA4, DNAJC28, DORIP1, DPF2, DPH6, DPYS, DRC11, DTYMK, DYNC2H1, ECT2L, EFCAB12, EFCAB6, EFHC1, EIF3M, EIF4ENIF1, EMG1, EML6, ENC1, ENOPH1, ERAL1, ERICH5, ERMAP, ETFA, EVA1C, FAM162A, FAM217B, FAM219B, FAM227A, FARSB, FGFBP3, FGGY, FH, FHOD3, FIGNL1, FOXF2, FRA10AC1, FUNDC1, FUNDC2, FXN, FZD1, GATAD2B, GEMIN2, GEMIN8, GET3, GPATCH1, GPBP1L1, GPRASP3, GPX7, GRPEL2, GSTP1, GTF2E1, GTF3A, H2AZ1, H3C6, HADHA, HAGH, HARS2, HAUS1, HDAC1, HDHD3, HEBP1, HEMK2, HGF, HIC1, HINT1, HLX, HMGN2, HNRNPA1L2, HOXA1, HSDL1, HSF2BP, HSPA2, HYLS1, IAH1, IFI27L1, IFI27L2, IFIT2, IFITM1, IFT172, IFT38, IGIP, INKA1, INTS9, IRX3, ISCU, KATNAL2, KBTBD7, KCTD7, KDELR3, KIF19, KIF21A, KRABD2, LACTB2, LAMA4, LBH, LRR1, LRRC28, LSM2, LSM4, LTBP4, MAF, MBLAC2, MCEE, MCRS1, METTL21A, MFF, MGMT, MGST2, MGST3, MKKS, MKRN1, MPLKIP, MRM2, MRPL11, MRPL17, MRPL20, MRPS14, MRPS27, MRPS28, MTBP, MTMR4, MTX3, MYCL, NAA20, NABP2, NAPEPLD, NDUFA9, NDUFB4, NDUFS4, NDUFV3, NEK3, NELFA, NGF, NHLRC1, NIF3L1, NIPSNAP1, NIT1, NKRF, NME1, NME6, NR2C2AP, NR2F2, NRIP2, NRXN2, NTAQ1, NUB1, NUBP1, NUDCD2, NUDT18, NUP88, NVL, OLA1, PAICS, PALB2, PARP2, PBDC1, PCBD2, PCBP2, PCCA, PCDH18, PCDHB14, PCNA, PDCD2L, PDCD7, PDCL3, PDE6D, PDGFRB, PDHB, PDIA6, PDRG1, PDZD11, PEX11B, PEX12, PFDN6, PHC2, PHF19, PHF6, PIGC, PIP4P1, PJA1, PKD1L2, POLB, POLR1B, POLR2C, POLR2G, POP4, PPCDC, PPIA, PPM1E, PPP1R15B, PPP1R3G, PRDM6, PRDX2, PRDX3, PRKAB2, PRKAG1, PRR3, PSMA2, PSMA5, PSMB1, PSMC1, PSMD4, PSME1, PTCD3, PTGFR, PTPRD, PTX3, PYGO2, PZP, RAD17, RANBP1, RBM43, RBP7, RBX1, RCOR2, RETREG3, RFT1, RFX3, RIBC2, RNASEH2A, RNF43, RNF5, RORC, RPL22L1, RPL36AL, RPL39L, RPLP2, RPS29, RSBN1L, RTF2, RTL10, S100A6, SART3, SASS6, SAXO2, SAXO4, SEC11A, SEPSECS, SERPINA3, SHMT2, SKIDA1, SKP2, SLBP, SLC25A17, SLC25A36, SLC27A5, SLC44A4, SLCO4A1, SLIT3, SMARCAD1, SMIM3, SMS, SMYD3, SNAPC5, SNRNP40, SNRPB, SNRPC, SNRPD2, SNRPF, SNRPG, SNRPN, SNX3, SNX5, SOX4, SPACA9, SPATA18, SRCIN1, SRGAP3, SRRD, SRSF12, SRSF9, SSBP1, STX8, SUMO2, SURF6, SUV39H2, SYTL3, TAF5, TARBP2, TAS2R20, TBC1D16, TBCC, TBL2, TCEANC2, TESK2, TFAP4, THADA, TIMM22, TIMM9, TMA7, TMEM108, TMEM141, TMEM151B, TMEM216, TMEM42, TMEM60, TMSB10, TNFRSF1A, TOB1, TOMM6, TPD52L1, TRAPPC4, TRIM4, TRIM45, TRMT112, TRMT5, TSGA10, TTC23, TTC9C, TTL, TYW2, UBAP1, UBE2I, UBXN10, UBXN8, UQCRC2, USP30, USP46, USP51, VAMP8, VANGL1, VCF1, VMA12, WDCP, WDR48, WHRN, XDH, XPO1, YDJC, YPEL1, ZFYVE1, ZNF174, ZNF232, ZNF280D, ZNF286A, ZNF311, ZNF436, ZNF503, ZNF507, ZNF563, ZNF581, ZNF620, ZNF680, ZNF740, ZNF775, ZNF791, ZSCAN20

Column: 41467_2017_2181_MOESM4_ESM.xlsx-normal_MoreSig_GF-LUSC
Caption: understand how coordinated gene expression is rewired from normal to tumor tissues. Supplementary Data **1**  Supplementary Data 1
Genes (439): AAGAB, ABLIM3, ABT1, ACKR5, ACSL6, ADAMTS15, ADAMTS5, ADAMTS8, ADCY3, ADD3, AFAP1, AK2, AKAP5, ALG14, ALKBH2, ANKFN1, ANKRA2, ANKRD13B, ANKRD42, ANP32B, ANTXR1, AOAH, AP2A1, APTX, AREG, ARHGAP20, ARHGAP39, ARSK, ARX, ASB8, ASIC2, ATG4A, ATP1B3, ATP5F1B, ATRAID, AVPR2, BACE2, BAIAP3, BBS12, BBS2, BCAR3, BCDIN3D, BEND5, BLVRA, BMP4, BRD3OS, BRD7, BTG1, C1QC, C20orf96, C21orf58, C2CD4B, C5orf34, CACNA1C, CALD1, CAMK1G, CAMK2G, CAPN5, CARD8, CASP2, CATSPER1, CCDC122, CCL18, CCNO, CD40, CDAN1, CDK14, CDYL2, CEP76, CEP78, CFAP20DC, CFAP251, CHCHD6, CHRD, CKLF, CKS1B, CLMN, CLYBL, CMKLR2, CMSS1, CNOT10, COA1, COL14A1, COL28A1, COX6C, CRYL1, CST3, CTPS2, CUZD1, CWF19L1, CYP26B1, CYP2U1, DBN1, DCP2, DCUN1D2, DDT, DEGS2, DENND1A, DHFR2, DHRS7, DIS3L, DISC1, DKK3, DMKN, DNAH2, DNAJB13, DNAJC22, DNASE1, DNMT1, DSP, DUSP19, DUSP22, DYNC2H1, DYNC2I1, ELN, ELP5, EMC3, ERMAP, ERN2, ETV2, FAHD2B, FAM162A, FAM186A, FANCF, FAT1, FAT4, FBLN5, FGFR1, FGGY, FHIT, FLG, FOXA1, FOXF2, FOXS1, FREM1, FUNDC2, FXYD5, GAL3ST4, GAS7, GCNT1, GDF11, GFRA2, GIMAP7, GLI1, GLS2, GMFG, GNAL, GNAO1, GOLPH3L, GPATCH1, GPR173, GPRIN1, GREB1, GRIK4, GRPEL2, GSTA1, GSTO1, GSTZ1, GTF3A, GUCY1B1, GYPC, HARS2, HCN2, HDAC3, HEMK2, HEY1, HHEX, HHLA2, HILPDA, HLX, HMCN1, HNRNPL, HOXA2, HOXA9, HPRT1, HR, HSPA2, HSPA8, HTRA2, HYLS1, IFI27L2, IFIT2, IFT54, IGSF21, IGSF22, IL10RB, IL22RA1, INKA1, INTS4, IRF2, IRX5, JHY, JRK, JTB, KATNIP, KCNE4, KDM1A, KIF21A, KIF24, KIF27, KIT, KLK13, KNDC1, KRT10, KRT222, KRTCAP2, L1TD1, LAGE3, LAMA1, LAMA4, LCMT1, LDHB, LGMN, LILRB5, LMO2, LMO4, LRMDA, LRR1, LRRC42, LRWD1, LSM11, LSM2, LYPD6, LYSET, LZTR1, MAMSTR, MAN1C1, MAP3K1, MAP3K12, MAP6, MAPDA, MEIOC, METTL23, MEX3A, MFSD2B, MROH8, MRPL11, MRPS33, MSH2, MSRA, MTERF1, MYCL, MYL4, NAAA, NAPB, NCDN, NDRG3, NDUFA2, NDUFB11, NDUFC2, NFATC4, NFXL1, NHP2, NMNAT1, NNAT, NOA1, NR2F2, NRP1, NSA2, NSMCE3, NUDT5, NUP210L, NUP43, OBI1, OLFM1, ORMDL2, OTOA, PALB2, PAMR1, PARD6A, PARD6G, PARP2, PARS2, PAX9, PCBD2, PCDH18, PCDHA5, PCSK5, PDE3A, PDLIM1, PEX11A, PEX12, PHF19, PIEZO2, PJA1, PKNOX2, PLBD2, PLPP2, PLTP, PODXL, POF1B, POFUT1, POLE4, POLR2J2, PON3, POP5, PPIH, PPM1E, PPP1CA, PPP1R12B, PPP1R1C, PPP1R3C, PPP1R7, PRDM6, PRF1, PRG4, PRH1, PRIM1, PROX1, PRXL2A, PSIP1, PSMB1, PSMB4, PTGER3, PTGFR, PTGR3, PTPRD, RAD52, RANGRF, RARG, RASL11B, RASSF9, RBM43, RBP7, REEP1, REM1, RFC2, RFX3, RMI1, RNASEH2B, RNASEL, RNF181, RPIA, RPS25, RRP8, S100A13, S100A6, SAMD11, SASS6, SCG2, SCN2B, SDC3, SEC11C, SELENOK, SERP2, SESN1, SETD4, SFT2D3, SKIDA1, SLC22A5, SLC2A14, SLC36A1, SLC4A3, SLC9D1, SLIT3, SLITRK5, SMG8, SMIM3, SMYD3, SNED1, SNRNP40, SNRPD3, SNRPE, SNU13, SOCS1, SOX4, SPATA33, SPCS1, SPIN4, SPINK2, SPMIP4, SPTBN4, SRCIN1, SRPRB, STAB1, STAT5B, STK38, STX8, SUV39H2, SYNJ2, SYS1, TADA2A, TAF5, TAMM41, TBC1D12, TEX14, THAP10, THBS3, THEM4, THSD1, THSD4, TIMP2, TIPARP, TMEM132A, TMEM132E, TMEM151B, TMEM163, TMEM81, TMSB10, TPBG, TPD52L1, TRIM29, TRIM4, TRIM68, TRMT2B, TRPS1, TSHZ3, TSTD1, TTLL11, TUBA4A, TUBGCP5, TXNDC17, TXNIP, UBE2I, UNC79, UQCC1, USH2A, VAMP5, VAMP8, VIM, VLDLR, VTI1B, VWA7, WDR48, WHAMM, WNK2, XXYLT1, YBX1, YIPF1, YY2, ZC3H8, ZCCHC18, ZNF114, ZNF286A, ZNF346, ZNF423, ZNF503, ZNF792, ZNF860

Column: 41467_2017_2181_MOESM4_ESM.xlsx-normal_MoreSig_GF-PRAD
Caption: understand how coordinated gene expression is rewired from normal to tumor tissues. Supplementary Data **1**  Supplementary Data 1
Genes (409): ACTR5, ACYP2, ADGRG5, ADRA2A, ADRB1, AFAP1, AFG2B, AGK, AIMP2, AJM1, ALDOB, ALPK3, ALYREF, ANAPC15, ANAPC16, ANAPC7, ANKS1B, ANXA5, AP4M1, APEX1, APLN, APMAP, APOE, ARF5, ARMCX3, ARPC4, ASGR2, ASPHD1, ATP6V1G1, ATPAF1, BACC1, BAD, BAG1, BCL7C, BEX4, BID, BIK, BOLA2, BOLA3, BRIX1, BRK1, C17orf100, C1orf52, C2CD4B, C4A, C4orf33, CABP7, CACYBP, CALML4, CANX, CAPNS1, CBR3, CCDC125, CCDC51, CCNE1, CCT2, CCT3, CDCA4, CDK2AP1, CDKN1B, CDKN2A, CENPH, CENPM, CENPV, CFAP36, CFAP69, CFTR, CHADL, CHI3L2, CHIC2, CHRD, CKS2, CLEC2D, CNIH2, CNTNAP1, COL10A1, COL22A1, COMMD5, COMMD7, COQ6, COX6A1, CPNE4, CPSF3, CREB3L4, CRMP1, CSKMT, CYB5A, CYP39A1, DCTN6, DCUN1D5, DDAH2, DEDD, DHRS3, DIABLO, DKC1, DMWD, DNAI4, DNASE1, DNPEP, DOK3, DRG1, DUS3L, DUSP8, DUT, ECE2, ECSIT, EDEM2, EEF1AKMT1, EGFL7, ELOVL2, ENOPH1, ERRFI1, ESCO1, F12, FAM111A, FAM32A, FAM43B, FAM89B, FARSB, FBXO34, FGD1, FKBP11, FKBP1A, FKTN, FLAD1, FLOT1, FMN2, FNDC1, FPGS, FTSJ1, FUBP1, FUNDC1, GDPD5, GHRL, GINS2, GIPC1, GLRX2, GNPDA1, GPBP1, GPC4, GPR4, GPX1, GPX4, GSC, GTF3A, GUK1, GUSB, H2AC20, H2AJ, H2AX, H2AZ1, H3-3A, H4C11, HADHB, HEBP1, HES6, HEYL, HIVEP2, HNRNPC, HOXA9, HOXD8, HSPA1B, HSPD1, HTR1B, HTRA2, HYAL2, IDI2, IFNGR2, ISG15, ITGB3BP, KBTBD3, KCNH4, KCNN2, KCTD13, KIF22, KIF9, KLF10, KLF4, KLHDC9, KLRC2, KMO, KRT10, KRT81, LAGE3, LETMD1, LRMDA, LRRC8C, LRTOMT, LSM5, LSM7, MACROH2A1, MAFK, MAGOHB, MAP6D1, MCPH1, MCRIP1, MDFI, MDK, MECR, MEF2D, MGME1, MICU1, MPST, MPZL1, MRPL14, MRPS11, MRPS17, MRPS27, MRPS33, MTERF2, MTHFD2L, MTHFS, MTIF2, MTO1, MTRF1L, MXD3, MYL5, NARF, NDUFA10, NDUFA11, NDUFA5, NELFE, NFU1, NHEJ1, NIPAL4, NMB, NOP58, NPY, NR1D2, NR2C2AP, NSMCE3, NTM, NUDT4, NUDT9, NXPH3, OAZ1, OLA1, OR51E1, PAFAH1B3, PALB2, PAPLN, PARP1, PCDHB14, PCDHB15, PCDHB16, PCDHB6, PCDHB7, PDCD5, PDSS1, PGLS, PHYH, PIGP, PINX1, PLAC8, PLCG1, PLPP1, PMVK, POC1A, PODN, POLB, POLE3, PPIA, PPIH, PPP2R2D, PPP4C, PPP5C, PQBP1, PRADC1, PRDX1, PRELP, PRKAG1, PRMT1, PRR7, PSMA6, PSMB6, PSMB7, PSMB8, PSMD4, PSPH, PTCH2, PTGES3, PTMA, PTRHD1, PTTG1, R3HDM1, RAB11FIP3, RABIF, RADIL, RAE1, RAMAC, RANBP1, RBBP5, RFC2, RGS10, RHOD, RMI2, RMND1, RNASEH2A, RPS26, RRP9, RSAD1, S1PR2, SAA1, SACK1B, SARNP, SAXO2, SAXO5, SCGN, SCO2, SDAD1, SERF1A, SERGEF, SERPING1, SERTAD4, SET, SF3B6, SFXN4, SH3RF3, SIPA1L1, SLC25A19, SLC38A9, SLC39A1, SLC44A4, SMIM29, SMS, SNRPA1, SNRPB, SNRPD1, SNRPF, SOX18, SPATS2, SPIRE1, STC2, STK32C, STMN1, STRADB, STX18, STYXL1, SUMO2, SYNDIG1L, TAF11, TAF7, TAP1, TBCC, TCEAL8, TEKT5, TERF2IP, TFPI, TGM2, THAP4, THBS2, THOC6, THRB, TIGD6, TIMM8A, TMEM130, TMEM150A, TMEM183A, TMEM232, TMEM45A, TMEM52B, TMEM70, TMSB10, TNFRSF18, TNFRSF1B, TNIP2, TNPO2, TOP1MT, TOR1A, TOR3A, TOX2, TPD52, TRAP1, TRIB3, TRNAU1AP, TTF1, TUBB3, TXN, TXNDC17, TYMP, UAP1L1, UBAP2L, UBB, UBE2B, UBE2F, UBE2G2, UBE2I, UBE2S, UQCC6, UQCRFS1, VAX2, VKORC1, VTI1B, WDR25, WDR45B, WDR53, WDR77, XTBD1, ZBED11, ZBTB33, ZC3H6, ZCCHC17, ZNF189, ZNF311, ZNF511, ZNF57, ZNF700, ZNF774, ZSWIM7

Column: 41467_2017_2181_MOESM4_ESM.xlsx-tumor_MoreSig_c2cp-BRCA
Caption: understand how coordinated gene expression is rewired from normal to tumor tissues. Supplementary Data **1**  Supplementary Data 1
Genes (185): ABHD12, ACAT2, ACTG1, ADPRM, ANTXR1, BMP8A, BORA, BTBD19, C1QTNF6, C5orf34, CACYBP, CBX1, CCDC150, CCNF, CDC25B, CDCA4, CDK2, CDKN2C, CEMIP, CENPQ, CHAC2, CHAF1A, CHCHD3, CHRM4, CILP2, CKS1B, CLYBL, COL24A1, COPZ2, CSKMT, CSPG5, CSTF2, CTSV, DCLRE1B, DEXI, DGKI, DHFR, DHX58, DNMT3B, ECHS1, EDNRA, EIF1, ELAVL1, ENOX1, ERMN, EXOSC2, EYA4, FANCB, FANCC, FANCD2, FANCE, FANCG, FAT3, FBN2, FBXO39, FHAD1, FIRRM, FJX1, GJB2, GLIS3, GLT8D2, GMNN, GMPR, GPC6, GPR68, GPRIN1, GREM1, GRP, H1-2, H2AC18, H2AC8, H2BC15, H2BC18, HADHA, HELZ2, HENMT1, HERC6, HESX1, HMGB2, HNRNPA2B1, HOXA11, HROB, HS3ST3A1, HSD17B6, HYLS1, IFIT5, IMMP1L, ITGB5, ITGBL1, KANK4, KIF26B, KLK4, LETMD1, LGALS3BP, MCM7, MDH1, MGME1, MTHFD1, MYO19, NCAPD2, NLRP12, NQO2, NREP, NUAK1, NUDT15, NUP37, ONECUT2, OTOF, PALLD, PARP2, PCDH7, PCSK9, PDPN, PGD, PHF19, PIR, PITX2, PODNL1, PPEF1, PPIL1, PSMC3IP, PSRC1, RASGRF2, RBM3, RCC1, RCC2, REP15, RFC2, RFC5, RFX8, RHEBL1, RIBC2, RIGI, ROR2, RPLP2, RRM1, RTKN2, RTP4, RUNX2, SALL4, SEC11A, SERPINF1, SFPQ, SGCD, SGIP1, SHANK1, SKA2, SLC38A4, SMC1B, SMIM20, SMIM26, SMTNL1, SPCS2, SPDL1, SSRP1, ST6GAL2, SUGCT, TAF5, TDP1, TENM3, TEX30, THOC3, TPGS2, TPM3, TRAIP, TRAPPC2B, TUBA1B, TUBA1C, TXNDC17, UBE2QL1, UNC5B, UQCRB, USP18, VAMP8, VSTM4, WDR70, WWC3, XKRX, ZBED1, ZFPM2, ZNF365, ZNF469, ZNF474, ZNF548, ZYG11A

Column: 41467_2017_2181_MOESM4_ESM.xlsx-tumor_MoreSig_c2cp-COAD
Caption: understand how coordinated gene expression is rewired from normal to tumor tissues. Supplementary Data **1**  Supplementary Data 1
Genes (76): ADPRM, AFMID, AIG1, AP1M2, BFSP1, C10orf95, C1orf50, C9orf85, CAMLG, CDK7, CIMIP2C, CKMT1B, CLEC2D, COMMD6, COXFA4, CTNNAL1, CUEDC2, ECH1, ECHS1, EEF2, EIF1, EIF4A2, EXO5, FAHD2B, GSTO2, H2AC8, H4C14, HADHA, HIBCH, HIGD2A, HNRNPA1, HNRNPA1L2, LCMT1, LETMD1, LTA4H, LTAP1, MECR, MSS51, NAP1L1, NDUFV3, NME4, NMNAT3, NOA1, NTAQ1, OLA1, OVGP1, P4HTM, PABPC1, PABPC4, PCBP2, PGAP2, POLL, PRADC1, PSTK, PTPN2, RAB4A, RABGGTB, RMND1, RPAIN, RPL21, RPS26, RPS28, SAT2, SERGEF, SLC25A38, SLC25A4, SPATA7, TAF1D, TEN1, TMEM147, UFC1, UQCRB, VDAC2, YBEY, ZNF155, ZNF93

Column: 41467_2017_2181_MOESM4_ESM.xlsx-tumor_MoreSig_c2cp-HNSC
Caption: understand how coordinated gene expression is rewired from normal to tumor tissues. Supplementary Data **1**  Supplementary Data 1
Genes (104): ADPRM, AHCY, ANKRD37, ARMC10, ATP5MC2, ATP5MJ, ATP5PO, ATP6V1F, BAG1, CAMLG, CDCA7L, CDH2, CEP57L1, CHAF1B, CHMP2A, CIAO2B, COA3, COL5A3, COX4I1, COX6A1, CSKMT, DALRD3, DDRGK1, DHRS4, EBPL, EIF1, EIF2D, EIF3G, EIF3L, ERCC1, ERGIC3, FAAP24, FAM162A, FUOM, GLIS3, GPN3, GSTZ1, H1-2, H2AC11, H2AC17, H2AZ2, H2BC12, H2BC15, H2BC21, H3C10, H3C4, H4C8, HACL2, HAUS8, HNRNPA1L2, HSD17B10, IGBP1, IMMP2L, JTB, KIF26B, LGALS3BP, LTA4H, MGST2, MLH1, MMAB, MRPL23, MRPL45, MSS51, NAP1L1, NIF3L1, NOP53, NUDT2, OXA1L, PPA2, PPP1R7, PPP5C, RAB5IF, RAD51B, RBMX, RHNO1, RPL22L1, RPL7, RPS26, RRP8, SKIC8, SLC25A3, SMPD2, THG1L, TIMM8B, TMEM106C, TOMM20, TOMM7, TPT1, TSLIG1, TXNL1, WDR62, ZNF274, ZNF277, ZNF28, ZNF433, ZNF468, ZNF548, ZNF559, ZNF600, ZNF675, ZNF681, ZNF71, ZNF805, ZNF83

Column: 41467_2017_2181_MOESM4_ESM.xlsx-tumor_MoreSig_c2cp-KICH
Caption: understand how coordinated gene expression is rewired from normal to tumor tissues. Supplementary Data **1**  Supplementary Data 1
Genes (77): ADAM32, ADPRM, AHCY, AIFM1, ANAPC16, AS3MT, ATP5MC2, AURKA, BABAM1, BCL2L12, CHMP4A, CIB1, COPS6, COPZ1, CSNK2A2, DHPS, ECHS1, EEF2, EMG1, ERCC1, FARSA, FBL, FN3K, GAS6, GATD3, GPI, GTF2F1, H1-4, HNRNPUL1, ISCU, LAMTOR5, LRRC23, MCTS1, METTL23, MGST2, MPLKIP, MRPL51, MYBBP1A, MYG1, NHP2, NOP53, NUDT1, NUSAP1, OXA1L, PA2G4, PABPC4, PDAP1, PGAM2, PHB1, PHB2, PIANP, POLD2, PPAN, PPIA, PRKCSH, PRPF6, PSMD3, QTRT1, RABGGTB, RCOR2, RIBC2, RPL9, RPS26, RRP9, SACK1D, SMIM26, SND1, SPMIP6, SRM, TBCA, TFAP4, TMPRSS5, TOMM22, TOMM7, TOP1MT, TPT1, UHRF1

Column: 41467_2017_2181_MOESM4_ESM.xlsx-tumor_MoreSig_c2cp-KIRC
Caption: understand how coordinated gene expression is rewired from normal to tumor tissues. Supplementary Data **1**  Supplementary Data 1
Genes (75): ADSL, ANP32B, ATP5MC2, AUNIP, AURKA, B4GALT3, BRF2, C14orf93, CAMTA1, CERS5, CNIH3, CSKMT, CSNK2A2, CYSTM1, DEPDC1B, DHRS7B, EEF2, EFNA3, EIF1, EIF2D, EIF3CL, EIF3M, EMC7, ERCC1, ERLN, ERP29, FAM228B, FBL, GLT8D1, HAUS4, HSCB, HSPE1, INTS10, ISCU, MCM6, MGST2, MRPL10, MRPL11, NDUFS5, NFKBIL1, NLE1, NTAQ1, NUDT2, ORC1, PA2G4, PCBD1, PDLIM1, PHB2, POLR1D, POLR1E, PPIE, PTMA, PTS, RAB34, RBM3, RFC2, RMI2, S100A3, SDSL, SERGEF, SHCBP1, SMYD3, SUCLG1, SUMO2, SYF2, TIMM9, TPT1, TRIM28, TSFM, VIM, VPS51, XTBD1, YBX3, ZNF671, ZNHIT3

Column: 41467_2017_2181_MOESM4_ESM.xlsx-tumor_MoreSig_c2cp-KIRP
Caption: understand how coordinated gene expression is rewired from normal to tumor tissues. Supplementary Data **1**  Supplementary Data 1
Genes (81): ACBD6, ADPRM, ATF4, AUNIP, C12orf57, C15orf61, CENPW, CHAF1A, CHCHD4, CIART, CKB, CSNK2A2, CUTC, CWF19L1, DGLUCY, EBP, EBPL, EEF1A1, EIF1, EMG1, FBL, GAR1, GATD3, GINS2, GNG11, GSTK1, GSTM4, GTF2E2, IAH1, IGBP1, IMP3, IMPDH2, LAGE3, LAMTOR5, LYPLAL1, MCUR1, ME3, MRPL11, MRPL21, MSS51, MTRES1, NACA2, NDUFS5, NHP2, NR1I3, NUDT2, OIP5, OXSM, PABPC4, PAQR4, POLR1E, PPP2R2D, PRMT1, PRPF19, RANBP1, RFC2, RPL21, RPL9, RPS26, RPS27, RPSA, S100A3, SFXN4, SNRPC, SNU13, SPAG7, STYXL1, SUCLG1, TACO1, TAF1D, TEAD4, TMEM116, TMEM18, TMOD1, TPT1, UBE2I, WDR74, XRRA1, YBEY, ZNF415, ZNF706

Column: 41467_2017_2181_MOESM4_ESM.xlsx-tumor_MoreSig_c2cp-LIHC
Caption: understand how coordinated gene expression is rewired from normal to tumor tissues. Supplementary Data **1**  Supplementary Data 1
Genes (59): AATF, AKR1A1, ANP32A, C11orf96, C14orf93, C1QL1, CD79A, CKS2, COQ8A, CSKMT, CSNK2A2, DEDD, DPH5, EEF2, EIF4B, ELOC, ERGIC3, GGCT, H3-3B, HADHA, HNRNPA1L2, ID1, IGBP1, IMMP2L, IST1, KNSTRN, LTA4H, MDFI, MFF, MYB, NAP1L1, PABPC1, PCBP2, PFDN1, PHB2, PODN, POLR1E, RAC3, REXO4, RNF5, RPL21, RPL9, RPS26, RPS28, RSL1D1, RTCB, SACK1D, SH3RF3, SHMT2, SLC43A1, SND1, SPAG5, TAF9, THOC7, TKT, TNIP2, UBE2E1, VRK1, ZNF581

Column: 41467_2017_2181_MOESM4_ESM.xlsx-tumor_MoreSig_c2cp-LUAD
Caption: understand how coordinated gene expression is rewired from normal to tumor tissues. Supplementary Data **1**  Supplementary Data 1
Genes (90): ABT1, AFG1L, APOO, ARHGEF39, C6orf136, CCDC34, CCNF, CDKN2C, CENPH, CENPV, CHAF1A, CHCHD4, CHTF18, CKS2, CSKMT, CSNK2A2, CYCS, DGKH, EGFL8, EIF4A1, ENDOG, ESRRA, GPR19, HDGF, HTRA2, IDI2, JAGN1, LETMD1, LIG1, LTA4H, MCM3, MCM5, MCM7, MRPS25, MTRES1, NACA2, NANOS1, NASP, NAT9, NDUFAF4, NECAB3, NUP85, PABPC4, PACSIN3, PARP2, PCNA, PHF19, POLD1, POLL, POLR1C, POLR2H, PRDX2, RABGGTB, RBPMS, RCC1, RDH13, RIBC2, RNASEH2A, RPAIN, RPL21, RPL39, RPL9, RPS28, RRP8, SLC25A4, SLC35D2, SNU13, SURF6, SYF2, TACC3, TAF1D, THADA, TIPIN, TMEM101, TOMM20, TONSL, TOP1MT, TRAIP, TUBG1, UFC1, WDR46, XRCC3, ZNF140, ZNF274, ZNF471, ZNF581, ZNF583, ZNF585A, ZNF649, ZSCAN18

Column: 41467_2017_2181_MOESM4_ESM.xlsx-tumor_MoreSig_c2cp-LUSC
Caption: understand how coordinated gene expression is rewired from normal to tumor tissues. Supplementary Data **1**  Supplementary Data 1
Genes (125): ACOT7, ADAMTS4, ADPRM, AK2, ALYREF, ARL6IP1, BORA, C2orf76, C5orf34, C9orf40, C9orf85, CARHSP1, CCDC34, CCNB1IP1, CDC7, CDCA7, CDK2, CENPN, CENPP, CENPW, CHST1, CKS1B, COCH, COL12A1, COL8A2, CSKMT, CSMD2, CTPS1, CTSV, DBF4, DBNDD2, DDIAS, DIAPH3, DMC1, DMKN, DNA2, DNAJC15, EBPL, EED, EEF2, EIF1, EIF2A, ELOVL6, ENOX1, ERCC1, EXOSC7, EXOSC9, FANCE, FARS2, FBXO5, GNG4, H1-4, H2AC18, H2AX, H3C10, HAUS8, HMGA1, HMGB2, HYLS1, IFITM2, LETMD1, LIPT2, MASTL, MCM7, MFSD2B, MKKS, MTHFD1, NACA2, NDUFAF2, NETO2, NOA1, NOB1, NOP53, NSFL1C, NTPCR, NUP107, PARP2, PCGF6, PLPP4, PPA1, PPIF, PRIM2, PRPF4, PRTFDC1, PSMC3IP, PSMD3, RABGGTB, RAD51C, RAD54B, RBM3, RCC1, RIPPLY3, RMND1, RUMY2, RUNX2, SACK1D, SAP30, SELENOK, SKA2, SLF1, SMS, SPDL1, SUV39H1, SUV39H2, SYCE2, SYF2, TAF1D, TESMIN, TEX30, TIPIN, TMEM101, TMPO, TRIP13, TUBA1B, TUBA1C, TUBG1, UBE2S, UCK2, UFC1, YBX3, ZNF274, ZNF571, ZNF578, ZNF595, ZNF880

Column: 41467_2017_2181_MOESM4_ESM.xlsx-tumor_MoreSig_c2cp-PRAD
Caption: understand how coordinated gene expression is rewired from normal to tumor tissues. Supplementary Data **1**  Supplementary Data 1
Genes (121): ADIRF, ADPRM, AIFM1, AK1, ATF4, ATP5MF, AUNIP, BST2, C5orf34, CBX3, CCDC18, CCNE1, CCNF, CDC7, CENPN, CENPW, CHAF1A, CHEK1, CKS1B, CKS2, CMKLR2, COA6, COQ2, COQ3, CPSF4, CSNK2A2, CSTF2, DEPDC1, DHX58, DMC1, DONSON, DSN1, EEF2, EIF1, EME1, FANCB, FARS2, FEN1, GINS3, GOT2, GTF3C6, HAUS4, HERC6, HMGB3, HSCB, IFIH1, IFIT3, KIF23, KNSTRN, KPNA2, LMNB1, MASTL, MCM3, MCM6, MCM7, MED30, MGME1, MICOS10, MMP14, MPDU1, MRPS27, MSRA, MXRA5, NACA2, NCAPD2, NDC80, NDUFAF2, NDUFAF5, NSD2, NUP93, OXA1L, PABPC1, PABPC4, PCBP2, PDHA1, PHB1, POLA2, POLE2, POLR1E, PPIF, PPP1R7, PRDX6, RAD54B, RAD54L, RCC1, RFC4, RHNO1, RIBC2, RIGI, RPL21, RPL36AL, RPS26, RRM1, RRS1, RUNX2, SAE1, SERPINH1, SLC4A5, SND1, SNX22, SSR2, SUV39H1, TACC3, TAMM41, TCF19, THADA, THG1L, TICRR, TIMELESS, TMEM18, TNFSF4, UNG, USP18, WDR70, WDR76, YBX1, ZNF350, ZNF469, ZNF544, ZNF610, ZNF613

Column: 41467_2017_2181_MOESM4_ESM.xlsx-normal_MoreSig_c2cp-BRCA
Caption: understand how coordinated gene expression is rewired from normal to tumor tissues. Supplementary Data **1**  Supplementary Data 1
Genes (80): ADSL, C18orf21, C8orf58, CCT4, CDK4, CENPV, CFAP20, CFAP68, CHRNE, CIRBP, CLNS1A, CLYBL, CMTM8, COQ5, COX6C, CUTA, DPF2, EIF3I, ETHE1, EXOSC8, FAM131C, FHIT, GAPDH, GEMIN8, GPX7, GSTM4, HMGB2, HMGN2, HOXA4, HSCB, ICAM4, IGBP1, KARS1, LSM2, LTAP1, MALSU1, MDP1, METTL23, METTL27, MFGE8, MRPL48, MRPL9, MRPS2, MRPS27, MRPS9, NOL7, NSMCE1, NSMCE2, NT5C3B, NT5DC2, PA2G4, PCGF1, PCID2, PDCD2, PDE9A, PIGC, PPIE, PRPSAP1, RBMX2, RNPS1, RPA2, RPF2, SF3A3, SFXN4, SLC25A38, SLC25A5, SMDT1, SNRPA, SPPL3, SYS1, THAP11, TIMM21, TMCO6, TMEM183A, TTC4, UBE2I, UQCC6, VMA22, ZCCHC3, ZNHIT3

Column: 41467_2017_2181_MOESM4_ESM.xlsx-normal_MoreSig_c2cp-COAD
Caption: understand how coordinated gene expression is rewired from normal to tumor tissues. Supplementary Data **1**  Supplementary Data 1
Genes (83): ADGRL1, AGA, AKR1B1, ALKBH4, APOC1, APOE, ASS1, ATG4C, ATRAID, BABAM1, BCDIN3D, BEX2, BEX5, C12orf57, C6orf52, CALHM6, CALM3, CEP20, CFAP20DC, CHTF8, COMMD9, CSTF1, CUTA, DPY30, DUOXA1, ECH1, EIF2B5, ELP5, ERC1, FAM24B, GGCT, HDAC3, HERC5, HNMT, HTRA2, IFT57, IPO13, KANSL2, KLHDC9, KTI12, LIN7B, M6PR, MAPKAPK3, MED20, MGMT, MRM3, MRPS18B, MT3, NANOS1, NARF, NDRG2, NGDN, NUDCD2, PCDHGB3, PDZD11, PIGP, PPP1R8, PRCP, PRKCQ, PTGFRN, PYCR1, RAB32, RBM48, RBP1, RHNO1, RPTOR, RPUSD2, SERPINB6, SFXN2, SIM2, SLC9B1, STYXL1, TMEM14B, TMEM230, TMEM243, TP53RK, TRAP1, TTC32, TTC5, ZHX3, ZNF132, ZNF304, ZNF830

Column: 41467_2017_2181_MOESM4_ESM.xlsx-normal_MoreSig_c2cp-HNSC
Caption: understand how coordinated gene expression is rewired from normal to tumor tissues. Supplementary Data **1**  Supplementary Data 1
Genes (90): ACBD6, ADSL, ALKBH2, APOM, BACC1, BCL7C, BNIP1, C2orf76, CCNQ, CDK4, CHCHD1, CHMP2A, CLYBL, COA1, COMMD1, COMMD5, COMT, COPE, COPS7A, CPSF4, CWF19L1, DAD1, DHRS4, DRG1, DRG2, DYRK4, EDF1, EMC7, EXOSC1, EXOSC5, FAF1, FAM3A, GSTO2, HDHD5, HMGN2, INO80E, LAGE3, LAMTOR1, LAMTOR2, LSM1, LSM6, MEA1, MMAB, MRPL15, MRPL22, MRPL27, MRPL54, MRPL9, MRPS21, MRPS26, MRPS30, MSS51, MYL12A, NCAPH2, NDUFAF7, NELFE, NGDN, NUBP2, PAXX, PCMT1, PEMT, PIGY, POP5, PSMB4, PSTK, PXMP2, RABGGTB, RAD51C, RNF181, RNF25, SDHAF1, SEC61B, SLC2A4RG, SMIM29, SNRPC, SSNA1, TIMM22, TIMM50, TMEM160, TPT1, TRAPPC1, TRIR, UCKL1, VPS28, WDR70, WDR83OS, YIF1A, YIF1B, YJU2, ZNF622

Column: 41467_2017_2181_MOESM4_ESM.xlsx-normal_MoreSig_c2cp-KICH
Caption: understand how coordinated gene expression is rewired from normal to tumor tissues. Supplementary Data **1**  Supplementary Data 1
Genes (79): ABI1, ACAT2, AIMP2, ARFIP2, ATG12, ATP6V1H, B9D1, B9D2, BACC1, CENPV, CHKB, CHMP4A, COMMD5, CTSL, DEDD, DNTTIP1, DUSP11, ERAL1, FAHD2A, FXYD2, GNG10, GYG1, HILPDA, HMGN1, ILK, KYAT3, LGALS3, LSM2, LSM6, LYSMD2, MAGIX, MAPKAPK3, MED7, MFF, MITD1, MPG, MRPL53, MRPL9, NECAP2, NUCB2, NUDCD1, NUP35, NXT1, OSCP1, OSTF1, PFDN4, PIR, POLE4, PSMB8, PSMG3, PSMG4, RALY, RBMX, RNF41, RPAIN, RPL22L1, RRAS, SDHD, SELENOS, SELENOW, SLC25A17, SLC25A5, SMIM29, SRP19, TMEM101, TMEM222, TMSB15B, TOM1L1, TPD52L2, TXNDC12, UBA2, UBE2Q2, VAMP5, WARS2, WDR70, YAF2, YWHAE, ZMYND12, ZNF534

Column: 41467_2017_2181_MOESM4_ESM.xlsx-normal_MoreSig_c2cp-KIRC
Caption: understand how coordinated gene expression is rewired from normal to tumor tissues. Supplementary Data **1**  Supplementary Data 1
Genes (86): ALDH1A1, ANAPC5, BACC1, BCS1L, BOLA2, CAPZB, CARHSP1, CATIP, CBY1, CCDC107, CCDC159, CCDC174, CCNB1IP1, CD63, CD83, CENPV, CMC4, COMMD5, COPZ2, COX7A1, CPQ, CRIP1, DYNLL1, DYNLRB2, GPX1, HSD17B1, IDI1, ITPA, KRTCAP2, LAGE3, LGALS3, LIAS, LRRIQ3, LSM7, MCRIP1, METTL17, METTL23, MRPL51, MRRF, MYDGF, NANS, NARS2, NHP2, NME1, NME5, NOP10, NPC2, NPM3, NUTF2, OST4, PFDN1, PGM1, PHF5A, PIERCE1, PPIAL4C, PPIB, PSENEN, PYM1, RBX1, RNLS, RPN1, SDR39U1, SIGMAR1, SLC25A33, SLC35H1, SMIM29, SNRPB, SNRPG, SS18L2, SSR4, STARD3, SZRD1, TNFSF12-TNFSF13, TPD52L2, TPI1, TPRKB, TRAPPC2B, TSPAN10, TTC32, UFD1, UQCC1, VAT1, XTBD1, ZBED11, ZMYND12, ZNF622

Column: 41467_2017_2181_MOESM4_ESM.xlsx-normal_MoreSig_c2cp-KIRP
Caption: understand how coordinated gene expression is rewired from normal to tumor tissues. Supplementary Data **1**  Supplementary Data 1
Genes (158): AAMP, AASS, ACAD10, ACOT6, ACP5, ADGRE5, ADM2, AKTIP, ANAPC16, ANKRD37, APEX1, APH1A, ARFIP2, ARPC4, ART5, B3GNT4, BCCIP, BCKDK, BEST1, BLVRA, BNIP3, BSCL2, C11orf52, C1QL3, C1orf174, C1orf198, CAMK4, CAPN13, CAPZB, CATIP, CATSPER3, CCDC174, CCDC43, CD63, CD80, CENPA, CFD, CHMP4A, CLEC11A, CLN6, CNRIP1, CPS1, CTSA, CTSB, CTSV, DHPS, DNAJB6, DPEP1, EBAG9, EBNA1BP2, ECE2, EFEMP1, EIF1B, ELL3, ENAH, ERAP2, ERG28, FARSA, FASTKD5, FDXACB1, FGD5, FGFBP2, FITM1, FMOD, FRMD6, GABARAP, GALNT9, GDAP1L1, GLB1L2, GLMP, GLO1, GLUD1, GTF2H4, H2BC5, HEBP2, HMG20A, HPGD, HSPD1, IDI1, IFT43, IGFBP4, IKBIP, ISCA1, JTB, KLC4, KLHDC3, KRCC1, LGMN, LHX4, LMNB1, LRP1, MATN2, MCRIP1, MFSD12, MITF, MPZ, MRPS17, MTPAP, MYORG, NAXD, NFKB1, NR1I3, NSMCE1, NUDT15, NUP37, OAT, OBI1, OLFML3, PAX9, PDE5A, PFDN1, PIERCE1, PIGY, PLAG1, PLPP6, PLPPR1, PNKD, POLD2, PPM1A, PPP1R16B, PRMT5, PROCR, PRRG2, PSENEN, RAB23, RNASEH2C, RNF157, RSPH9, SELENBP1, SIAH2, SLC12A6, SLC16A12, SLC25A21, SLC30A2, SLC3A2, SLC6A8, SLFN11, SMPD1, SNRPN, SNX17, SSU72, STAP2, STRA6, SURF4, SYS1, TCEAL8, THPO, TOMM34, TPCN1, TUBGCP2, WBP1, WDR77, WDR83, XTBD1, ZFYVE19, ZNF232, ZNF511, ZNF57

Column: 41467_2017_2181_MOESM4_ESM.xlsx-normal_MoreSig_c2cp-LIHC
Caption: understand how coordinated gene expression is rewired from normal to tumor tissues. Supplementary Data **1**  Supplementary Data 1
Genes (74): ACBD6, ACSBG1, ART5, ATOX1, ATRAID, B9D2, BLMH, BRK1, C6orf52, CABP7, CD63, CENPV, CFAP36, COPRS, DGCR6, DNAJC8, EMG1, FBXO4, FTH1, HDDC2, HINT1, IGFBP2, JTB, KIAA0319, KIF25, KRT10, LAMTOR4, LDLRAD2, LENG1, LYSET, MAD1L1, MDP1, MED19, MGST2, MRPS16, MYG1, NAT9, NFU1, NRN1L, NT5C, OSTC, PACSIN3, PKIG, PLAC9, PMF1, PMM1, POLD4, PSMA7, RNASEH2C, RPS26, S100A13, SEC61B, SEC61G, SNRPG, SPIN2B, SS18L2, ST3GAL4, ST6GALNAC6, STXBP6, SVBP, TFPT, TMEM126A, TMEM18, TOMM6, TOMM7, TRMT112, TSTD1, TXNDC17, UFC1, VCF2, WDR53, ZNF32, ZNF69, ZSWIM7

Column: 41467_2017_2181_MOESM4_ESM.xlsx-normal_MoreSig_c2cp-LUAD
Caption: understand how coordinated gene expression is rewired from normal to tumor tissues. Supplementary Data **1**  Supplementary Data 1
Genes (84): ABCB7, ACBD6, ACTL6A, ADI1, ADK, ADSL, AK2, ALDH9A1, ASS1, ATP5PO, BEX4, BHMT2, BRK1, BTD, CCNG1, CCT8, CD68, CDK4, CLTA, CLYBL, CMSS1, COMMD1, COMMD6, COPZ1, CPSF3, DAP3, DDOST, DPH6, FAM162A, FGGY, FXN, GASK1A, GET3, GPX7, GTF2F2, GTF3A, H4C11, HAUS1, HDAC1, HEBP1, HSF2BP, IAH1, IFI27L2, IFITM1, IGF1, INTS9, LRRC28, MCEE, MGST2, MRPS14, MTHFS, NAA20, NDUFB4, NIPSNAP1, NTAQ1, PCBP2, PDCL3, PDE6D, PDIA6, POLE4, POLR2G, PRDX2, PSME1, RANBP1, RBP7, RNF5, RPL39L, RTF2, RTRAF, SFT2D1, SHMT2, SMYD3, TALDO1, THOC7, TOMM22, TOMM6, TPD52L1, TTC1, TXNDC12, UBE2I, UQCRC2, VAMP8, VMA12, WDR48

Column: 41467_2017_2181_MOESM4_ESM.xlsx-normal_MoreSig_c2cp-LUSC
Caption: understand how coordinated gene expression is rewired from normal to tumor tissues. Supplementary Data **1**  Supplementary Data 1
Genes (87): AAGAB, ANKRD13B, APTX, ATP5F1B, ATRAID, BACE2, BLVRA, BTG1, C1QB, CATSPER1, CKLF, CLYBL, CRYL1, CWF19L1, DDT, DHRS7, DMKN, ELP5, EMC3, FADS1, FAHD2B, FAM162A, FGGY, FXYD5, GLS2, GPRIN1, GSTZ1, GTF3A, HNRNPL, HTRA2, IFI27L2, JTB, LAGE3, LAIR1, LDHB, LSM2, LYPD1, LYSET, METTL23, MRPL11, MRPS33, MSRA, NDUFA2, NDUFB11, NFATC4, NSMCE3, NUDT5, NUP210L, PALB2, PARD6A, PLTP, POLE4, PON3, POP5, PPIH, PRXL2A, PSMB1, RANGRF, RBP7, RNASEH2B, RPL23, RPL37A, S100A13, SAMD11, SCG2, SEC11C, SELENOK, SEPHS2, SERP2, SKIDA1, SLC4A3, SMYD3, SNED1, SNRPF, SPCS1, SPINK2, SSR4, SYNJ2, SYS1, TADA2A, THBS3, THEM4, TPD52L1, UQCC1, VAMP8, YBX1, ZNF286A

Column: 41467_2017_2181_MOESM4_ESM.xlsx-normal_MoreSig_c2cp-PRAD
Caption: understand how coordinated gene expression is rewired from normal to tumor tissues. Supplementary Data **1**  Supplementary Data 1
Genes (69): ALYREF, APEX1, BACC1, BAG1, BAX, BEX4, BID, BOLA2, C1orf52, CACYBP, CBR3, CENPH, CFAP36, CHADL, CKS2, CNIH2, DEDD, DHRS3, DIABLO, DNPEP, DUT, ECSIT, F12, H2AZ1, H3-3A, HES6, HSPD1, IDI2, KIF9, KLRC2, LAGE3, LETMD1, LSM7, MECR, MRPL14, MXD3, NOP58, PHYH, PINX1, PMVK, PPIA, PPP2R2D, PRR7, PSMB7, PSMD4, PTGES3, PTTG1, RAMAC, RANBP1, RFC2, RNASEH2A, RRP9, SARNP, SCO2, SFXN4, SLC25A19, SNRPB, SNRPD1, SNRPF, STK32C, SUMO2, THOC6, TMSB10, TNIP2, TRAP1, UBE2I, UBE2S, XTBD1, ZCCHC17
